Paper: PMC12900350
Source: Rummagene, which extracts columns of genes from supplementary tables. Genes are given as human symbols even where the study used another organism, and not in the table's order.

Column: pone.0340166.s003.xlsx-Sheet1-exposure
Genes (726): B3GNT8 AP1G2 CYB5D2 HDHD2 CCDC126 NAAA WFIKKN1 NPNT RNASE1 GFRA1 CXCL11 IGF2R NTM S100A4 PPA1 GKN2 DUT NLGN2 CXCL6 LGALS2 CD59 GNMT CNDP1 LILRB5 ASPH NTN1 LILRA5 FAH CLMP SOD3 GFRA2 APMAP PRSS22 CFHR5 NUDT9 SEMA3E TIMP3 GFRAL C1QTNF3 C1QTNF5 CHST9 SELP OSCAR RNASE4 POFUT1 JAM3 IL16 NOG PCYOX1 RMDN1 CD300E WARS1 IL5RA SERPINF2 TCN1 TNFAIP6 HPX RETN RSPO3 IL1RAP ANGPTL1 CD300C CFH LGMN AHSG PPT1 CRTAC1 CYTL1 NTN4 DSG2 TNFRSF11A HAVCR2 FBLN1 FKBP7 SPINT3 DPP7 PLG SELL ACP5 CCL5 IFNAR1 CFI OLFM1 PPIL1 CCL15 PKDCC KLK8 ADH7 CA1 ACHE NMRAL1 AKR1A1 CRTAM MFGE8 C5 B4GALT2 CHIT1 PIANP CD274 CCL14 FCER2 CPZ GAA LGALS3BP PDE5A IDUA SEMA3G PRCP OLFM2 PRTN3 FMOD CST5 ARHGAP1 PTPRU PCDH9 LRPAP1 RRM2B NQO2 QPCT SPOCK3 UBASH3B PSG3 ICAM1 FGL1 CST2 ICAM5 SULT2A1 EVA1C TIRAP LAG3 NCAM1 PZP IGDCC4 MCAM CDCP1 TREML1 ERAP2 CDON COCH BCAN IFI16 CPXM1 F11 RECQL CCL18 DPT SEMA3C PLXNB2 PDLIM4 NPTX1 VWA2 LILRB2 POGLUT3 B4GALT6 ARFIP1 NRP1 FCRL1 HIBCH RGMB WFDC5 KDR NPW DYNLL2 CLEC12A SPINK2 MMP1 AZU1 GNLY SIRPG PTN APOBEC3G TIMP2 CST1 OAF MMP8 GP1BA B3GAT3 XXYLT1 PTGR1 LRP12 SEMA4D GRAMD1C MXRA7 IL17RB CD33 CDNF GLCE TREM1 MGAT4B RNPEP FUT5 METTL24 PENK SIRPA UNC5D MMP9 SPINT2 SECTM1 ADM DKK2 NCAM2 LYVE1 AKR7A2 IL1R1 GSTO1 TMEM132C NPPB ITIH2 CST3 CCL8 IL1R2 CHL1 MANSC4 CXCL10 GPNMB ADAM12 PSAP PGLYRP2 COL18A1 RAB6B FUT8 MBL2 MAPK13 ACE HP ROR1 FCN1 PLAUR VEGFA TMEM132D DEFB1 HBZ CFHR4 GP5 MMP12 CREB3L4 C1QC CACNA2D3 PSAPL1 BPIFA2 UST C9 SIGLEC9 CTSH CNTNAP2 CLEC11A GPX7 SPOCK2 DNAJC30 MANF GNRH2 IL17RA NT5C SPINK5 CBR1 BPI APOB GLTPD2 SHBG QPCTL GP6 BTNL8 EPHB2 LHB PDCD1LG2 IFNLR1 FAM151A CTRB1 FGFR3 ADAM19 SIGLEC6 ARSB ST3GAL1 EPHB6 THBS2 ALPG PLEKHA7 F7 SHANK3 MAN2B2 SPON2 SERPINA1 IL36R IL18 IGLL1 CRISPLD2 CD48 ANG CCN4 APOH AFP IL7R LBP PSMB1 TNFRSF6B LAMC2 LEAP2 POSTN CTSB IL10RB SMPD1 IGFLR1 ZG16B NUDT12 C1RL ASPN TF VWC2 CRLF1 GPC1 POGLUT1 GGH CCN2 RIDA IL1RN ERAP1 ATP1B2 FETUB TXNDC15 PTHLH ART3 MGAT2 TNFRSF19 CD14 SFTPB PLA2G2A IL11RA TCN2 PNLIPRP2 BST1 TNFRSF10B HSPB1 PLXNA1 BTD GSTM3 LMAN2L SCARF2 NTRK3 SERPINF1 UROS CPQ SIGLEC7 CCL25 FCRL4 EBI3 AMY1A HSP90B1 DCBLD2 CST6 MFAP2 CSF1 SMOC1 F13B CCL4L1 ALPP APOF EPHA2 ADIPOQ FAM3B HPSE POMGNT2 IL7 OBP2B FUT3 AFM C1orf56 LMNB1 FLRT2 PTGDS LSAMP RARRES1 POFUT3 CD177 VSIR QDPR PDGFD MMP7 FCGR3B IL18R1 RET PPID UNC5C ENPP7 TGFBI ERO1B CRELD1 PAM TMEM190 LECT2 GZMM ADH5 DKK1 CCNH OSMR PDIA5 HGFAC WFDC1 FGF2 CSF2RB CD5L NRP2 NMB CLPS ADAM23 LRRC4C ST3GAL6 TMEM132A APCS CPB2 SPARCL1 FAM3D FLT4 SERPINA11 COL15A1 ART4 CLIC5 UCMA GALNT16 ALCAM CROT SHMT1 CCL4 CCL27 SELPLG MGP ACP6 PRDX6 TIMP4 GALP AKR1C1 EMILIN3 CTSS FTCD B3GALT6 CRP GLO1 PIP IL27RA RNASE3 LILRA3 CLEC3B CCN5 KIAA2013 NQO1 PREP CREG1 TEK ACP1 FCRL3 TREM2 CHST12 CD7 DSC2 ISLR2 RNASE2 ECM1 RPN1 PCSK9 CD300A RGMA LILRA6 CA10 SPINK1 LEPR PXDN CCL16 CTSC SEMA5A GRN CP ICOSLG SERPINA3 PGM1 TPST1 ULBP3 APOA1 MAN1A2 HPGDS FCGR2B SIGLEC12 AKR1B1 LRRN1 XCL1 CNTN2 KLRB1 KIAA1549L IGFBP5 PRXL2A CTSD FRZB SIRPB1 EFEMP1 AMY2B TYMP GPC5 ERLEC1 FAM20A CNTN4 CBR3 UGT1A6 FN1 NFASC PEAR1 CLEC4C SPON1 SCUBE1 SEMA4C C7 CD55 TREML2 CST7 ESAM SPATA20 CRHBP COLEC12 CXCL16 REG1A OXT NEO1 ASIP GNPTG TEPSIN ENPP5 LRP8 LIPN IGFBP7 ITIH5 ADH4 MRC2 TAPBPL VAV1 CRYZ THSD1 CAPG CEL FABP1 TIE1 SCG3 HS6ST1 RFESD IL12B CRISP2 BOC CKM DNER SERPINE2 CDH11 RTN4R CSGALNACT2 GSTP1 FCRL6 PEBP1 ESD FCN2 PSG4 ORM1 MAN1C1 PYY F10 PGLYRP1 LY9 MATN4 CBLN1 SLITRK3 ADA2 C3 CCL3L1 COL6A1 ADAMTS13 LRIG3 PROK2 MANSC1 RELT EGF PI3 SIGLEC14 PATE4 LGALS9 MMP10 IL15RA MPO DEFB104A MTHFS SFRP4 LILRA4 B3GLCT LILRB1 NAGPA CALCOCO2 CPB1 CNTFR SCARF1 FSTL1 NAGK NELL1 EDAR QSOX1 CCL23 SVEP1 FCN3 LGALS3 PCSK1 CPA4 RARRES2 HSD17B14 GSTA1 BPNT2 KLK7 S100A7 HDGF REG4 LGALS4 PRSS57 ECH1 CNP PDIA3 LRRC15 IL23R DEFA1 INPP5B SERPINA4 CHRDL2 GDI2 CST4 SRL IDO1 PCOLCE CA3 FLRT3 TPST2 DPEP1 VEGFC KLK13 H6PD ENTPD5 LRP11 SNCA APOA5 B4GALT1 DKK3 CASP3 CA6 C1QL1 NCR1 CLEC1B QSOX2 CPM FGFBP3 IL12RB2 MTRF1L CNTN1 GHR KLK10 PLAT ENTPD1 RNASE6 AOC1 PLA2R1 PDCD5 PLAU CD200R1 PTGFRN TFF1 PDGFRB NPTXR NEGR1 IL17RD PPIE CPNE1 WFIKKN2 CA8 DLK1 ISG15 CBLN4 FAM171B MYORG GSN LPA GLRX2 LCT ALDH3A1 AGT NTNG1 CFHR1 ADAM22 RSPO4 CNTN5 IL6ST ENDOU UXS1 REG3G MAPKAPK2 VIT CA13 MSMB KNG1 TMEM106B MANEA SLAMF7 KYAT3 PIGR SWAP70 IL18RAP TYRO3 ST6GALNAC6 OAS1 SPINK6 BPIFB1 TGFB1 PF4V1 RBP4 ADGRE2 APOL1 CD8A CLN5 PCBD1 MANBA DLL1 MIA PCOLCE2 NID2 CTSF LANCL1 PLXNC1 THBS4 C4BPA
